Gene lists read by software from the paper's tables and supplementary files (Rummagene). Names were converted to human gene symbols, whatever the organism studied; row order is not kept.

Genes (18): DOCK8, TNFRSF1A, CARMIL2, PGM3, CARD11, FAS, IL33, STAT5B, PIK3CD, STAT6, IKBKG, STAT3, DSG1, PTEN, STAT1, SPINK5, ADA2, ERBIN
Column: v1.xml-TABLE_I-Gene_s

Paper: PMC12281587
